Paper: PMC5677781
Source: Rummagene, which extracts columns of genes from supplementary tables. Genes are given as human symbols even where the study used another organism, and not in the table's order.

Column: rme-11-883.nxml-Table_1-Markers
Genes (6): CD34, CD44, CSPG4, MCAM, NCAM1, PECAM1
